Gene lists read by software from the paper's tables and supplementary files (Rummagene). Names were converted to human gene symbols, whatever the organism studied; row order is not kept.

Genes (7): SPTSSA, FOXA2, CAMTA1, GALNT18, SYK, TASOR, PDZRN3
Column: srep08922.nxml--Gene
Caption: 95% CI 1.16–1.44, p-value = 4.42 × 10−6 reached close to a genome-wide significance (**Table 1**)  Risk of differentiated thyroid cancer in all cohortsCAMTA1LOC728241C3orf63PDZRN3SYKGALNTL4C14orf147FOXA2

Paper: PMC4354074
